Paper: PMC13685340
Gene lists read by software from the paper's tables and supplementary files (Rummagene). Names were converted to human gene symbols, whatever the organism studied; row order is not kept.

Column: 40035_2026_589_MOESM1_ESM.docx-1-siRNA
Genes (7): PTGES3 HSP90AA1 SERPINB12 S100A9 CTBP2 VDAC1 FKBP4

Column: 40035_2026_589_MOESM1_ESM.docx-2-Primer
Genes (10): SERPINB12 TRPV1 FKBP4 S100A9 SSR4 HSP90AA1 VDAC1 CTBP2 PTGES3 IL6
